Paper: PMC2796696
Source: Rummagene, which extracts columns of genes from supplementary tables. Genes are given as human symbols even where the study used another organism, and not in the table's order.

Column: v1.xml-Table_2-Gene
Genes (8): IL1RAP, CBLN2, MSC, EMX2, GYPA, DOK5, CRP, ARHGAP10

Column: v1.xml-Table_6-Gene
Genes (8): CLEC16A, NRP1, INS, NAA25, DQX1, ERBB3, PTPN2, PIK3C2B

Column: v1.xml-Table_7-Gene
Genes (8): NOTCH2, THADA, BCL11A, ADAM30, DCD, JAZF1, ADAMTS9, VEGFA
